Paper: PMC5237145
Gene lists read by software from the paper's tables and supplementary files (Rummagene). Names were converted to human gene symbols, whatever the organism studied; row order is not kept.

Column: 12864_2016_Article_3471.nxml--Unnamed_0
Caption: NFE2L2 was also predicted to be activated in the high feed efficiency pedigree male [2**6**]  DE genes in oxidative stress pathwayCATCCL5DUSP1FOSJUNMGST1PRDX4SOD3STAT3VCAM1XDH
Genes (16): CA3, CD9, CKMT1A, FABP4, GPM6A, MB, MSTN, MYBPC1, MYH15, MYOZ2, NOXO1, PPARGC1A, PPARGC1B, PPDPF, TNNI1, TPM3

Column: 12864_2016_Article_3471.nxml--Symbol
Caption: NFE2L2 was also predicted to be activated in the high feed efficiency pedigree male [2**6**]  DE genes in oxidative stress pathwayCATCCL5DUSP1FOSJUNMGST1PRDX4SOD3STAT3VCAM1XDH
Genes (11): CAT, CCL5, DUSP1, FOS, JUN, MGST1, PRDX4, SOD3, STAT3, VCAM1, XDH

Column: 12864_2016_3471_MOESM4_ESM.xlsx-Additional_file_3_mitochondria-Genes_for_TCA_cycle
Genes (11): ATP5F1A, ATPAF2, COX4I1, IDH3A, MDH2, SDHA, SUCLA2, SUCLG1, SURF1, UQCR11, UQCRFS1

Column: 12864_2016_3471_MOESM2_ESM.xlsx-Additiaonal_file_2_PeM_BPR-ID
Genes (2138): AACS, AASDHPPT, ABCB6, ABCC3, ABCF2, ABHD10, ABHD12, ABHD17B, ABHD17C, ABHD5, ABI3BP, ABLIM3, ABTB1, ACACB, ACAD9, ACADSB, ACAT2, ACBD6, ACD, ACE, ACER2, ACKR4, ACOT11, ACP2, ACSBG2, ACSL3, ACSS1, ACSS2, ACTN1, ACTR3, ADAM12, ADAM23, ADAMTS1, ADAMTS15, ADAMTS19, ADAMTS20, ADAMTS7, ADD3, ADGRG2, ADGRG6, ADIPOR2, ADK, ADPRHL1, ADSL, AEBP2, AFF1, AFF2, AFF3, AFF4, AFG1L, AGFG1, AGMAT, AGPAT2, AGTRAP, AHCYL2, AIG1, AK1, ALCAM, ALDH1A1, ALDH1A2, ALDH6A1, ALG11, ALG5, ALKAL2, ALKBH8, ALMS1, ALPK2, ALPL, AMACR, AMD1, AMPH, AMY1A, ANG, ANGEL2, ANGPTL1, ANGPTL2, ANGPTL5, ANKRD1, ANKRD13B, ANKRD33B, ANKRD50, ANO5, ANO6, ANXA1, ANXA2, ANXA5, ANXA6, ANXA7, AOPEP, AP1S3, AP3M1, APBB1IP, APMAP, APOA1, APOBEC2, APOD, APOOL, APP, AQP4, AQP9, ARAP2, ARAP3, ARB2A, ARFGAP1, ARFIP2, ARHGAP10, ARHGAP11A, ARHGAP15, ARHGAP21, ARHGAP26, ARHGAP40, ARHGAP45, ARHGDIA, ARHGDIB, ARHGEF37, ARID3B, ARIH2, ARL1, ARL4A, ARL6, ARL9, ARMH4, ARPC1A, ARPC1B, ARPC5, ARPC5L, ARRDC2, ARSB, ARSJ, ARV1, ASAH1, ASAP1, ASAP3, ASB12, ASB13, ASB15, ASNS, ASPA, ASPN, ASS1, ATF3, ATG10, ATG9A, ATIC, ATM, ATMIN, ATN1, ATOSA, ATP1A1, ATP1B1, ATP1B4, ATP23, ATP2A2, ATP2B1, ATP2B4, ATP5F1A, ATP9A, ATPAF2, B4GALNT3, B9D1, BAG2, BAG3, BAG5, BAHD1, BAIAP2, BANP, BARD1, BBS5, BCHE, BCL2L1, BCL6, BCO1, BDH1, BDKRB1, BDKRB2, BEGAIN, BLCAP, BLNK, BLOC1S4, BLTP3B, BLVRA, BMAL1, BMF, BMP2, BMP3, BMP6, BMP7, BOD1L1, BOK, BORCS5, BPHL, BPNT1, BRAF, BRAT1, BRCA2, BRD2, BRD3, BRIX1, BRMS1L, BTBD10, BTBD3, BTBD6, BTG2, BTK, BTN1A1, C18orf32, C1QA, C1QTNF2, C1orf198, C1orf74, C3AR1, C5orf22, C5orf24, C6orf62, C7, C7orf25, CA3, CA4, CAB39L, CACNA1G, CAD, CADM1, CADM3, CALCRL, CALML4, CAMK1D, CAMLG, CAP1, CAPN1, CAPN2, CAPN3, CAPN6, CAPN7, CAPRIN2, CAPZA2, CARD11, CARD19, CARD8, CARHSP1, CARMIL1, CARS1, CAST, CAT, CAVIN3, CBFB, CBX4, CBX8, CCBE1, CCDC102A, CCDC117, CCDC134, CCDC170, CCDC171, CCDC181, CCDC71, CCDC80, CCDC82, CCDC85C, CCL1, CCL5, CCN1, CCN2, CCN4, CCND3, CCNG1, CCNG2, CCNY, CCSER2, CD151, CD200, CD247, CD276, CD2AP, CD300A, CD36, CD3D, CD3E, CD44, CD82, CD83, CD9, CD93, CD99, CDC123, CDC14B, CDC73, CDCA4, CDH11, CDH4, CDH7, CDH8, CDK2AP1, CDK5RAP3, CDK8, CDKN2C, CDO1, CDR2, CDV3, CENPH, CENPK, CENPL, CENPQ, CENPU, CEP15, CEP164, CEP20, CEP41, CEP97, CERCAM, CERS6, CETN2, CFAP100, CFAP119, CFAP61, CFAP97, CFTR, CHAC2, CHAF1B, CHCHD10, CHIC1, CHKA, CHLSN, CHN2, CHRAC1, CHRDL1, CHRM4, CHRNB2, CHRNG, CHST10, CHST12, CHSY3, CIAO2A, CIDEA, CIP2A, CIRBP, CISD1, CISD2, CISH, CKAP4, CKB, CKMT1A, CLCN1, CLDN12, CLEC16A, CLEC3B, CLGN, CLIC2, CLIC4, CLIP1, CLIP4, CLK3, CLMP, CLN5, CLOCK, CLPX, CLSPN, CLTA, CLTCL1, CLUH, CMA1, CMAS, CMC1, CMIP, CMPK2, CMTM3, CMTM7, CNEP1R1, CNMD, CNN2, CNN3, CNRIP1, CNTFR, CNTN1, CNTNAP1, COG3, COL12A1, COL14A1, COL16A1, COL19A1, COL1A2, COL3A1, COL5A1, COL5A2, COL6A1, COL6A2, COL6A3, COL9A3, COLEC10, COLEC12, COLGALT2, COLQ, COMMD3, COMP, COQ10B, COQ5, CORO1C, CORO7, COTL1, COX10, COX11, COX16, COX18, COX4I1, CPLANE1, CPPED1, CPS1, CPSF4, CPTP, CPZ, CR1L, CRAT, CREB3, CREB3L1, CREBBP, CRIPT, CRISPLD2, CRK, CRKL, CRLF3, CRPPA, CRTAC1, CRTC1, CRY1, CRYL1, CSF1R, CSF3R, CSNK1E, CSPG4, CSRP3, CST7, CTBS, CTH, CTNNA1, CTNND1, CTSA, CTSK, CTSO, CTSS, CTSV, CTTNBP2, CUX1, CX3CL1, CXCL12, CYB5R2, CYB5R3, CYBA, CYFIP1, CYGB, CYP27A1, CYP51A1, CYRIB, CYTH4, D2HGDH, DAB2, DACT1, DAP, DAPK3, DAPP1, DARS1, DARS2, DBN1, DCAF17, DCHS1, DCLK1, DCN, DCTN5, DCUN1D5, DCXR, DDHD2, DDRGK1, DDT, DDX19B, DDX28, DEAF1, DECR1, DEF6, DEGS1, DENND1B, DENND3, DEPDC7, DERL3, DES, DET1, DGAT2, DGKD, DHCR24, DHCR7, DHRS12, DHRS3, DHRS7, DHX35, DIAPH1, DISP2, DKK2, DKK3, DLC1, DLG1, DNAAF5, DNAJA1, DNAJB5, DNAJB6, DNAJB9, DNAJC11, DNAJC15, DNAJC16, DNAJC21, DNAJC24, DNAJC6, DNASE1L3, DNASE2, DOCK10, DOCK2, DOCK8, DOK2, DOK5, DPF3, DPH7, DPP4, DPP7, DPT, DPY19L3, DPYSL2, DPYSL3, DSCC1, DSTN, DTL, DTWD1, DUS4L, DUSP1, DUSP11, DUSP26, DUSP5, DUSP7, DYNC1H1, DYNC1LI1, DYNC2I2, DYNLL1, DYNLL2, DYRK2, DZIP1, E2F4, EBF1, EBF2, ECHDC1, ECRG4, ECSCR, EDNRA, EDNRB, EEF1A1, EEF1AKMT1, EEF2K, EEIG1, EFCAB14, EFCAB7, EFEMP1, EFHD1, EFNB2, EGFL6, EGFL7, EGLN1, EGR1, EHBP1, EIF2AK3, EIF2B5, EIF2D, EIF4EBP1, EIF4ENIF1, EIF4H, ELK3, ELMO1, ELN, ELOVL1, ELOVL6, ELP4, EMCN, EME2, EMILIN2, EMP1, EMP2, ENDOD1, ENO2, ENTPD1, ENTPD5, ENTR1, ENTREP1, EPB41, EPB41L1, EPG5, EPHA4, EPHX2, EPN3, ERAP1, ERICH1, ERICH3, ESR1, ESR2, ESRRB, ETF1, ETFDH, ETS2, EVC2, EVL, EXOSC2, EXTL2, EYA1, EYA2, EZR, F13A1, FAAH, FABP3, FABP4, FABP7, FADS1, FADS2, FAHD1, FAM107B, FAM114A1, FAM149A, FAM149B1, FAM168B, FAM180B, FAM199X, FAM234B, FAM3C, FAM76A, FAM76B, FAM78B, FANCB, FANCC, FANCG, FAP, FAR1, FARP2, FAS, FASTK, FASTKD1, FASTKD2, FAT1, FAT4, FBF1, FBLN1, FBN1, FBXL15, FBXL18, FBXL2, FBXL20, FBXO25, FBXO40, FBXO45, FBXO48, FCSK, FDPS, FDX1, FECH, FEM1B, FEN1, FGB, FGD5, FGD6, FGF1, FGF13, FGF16, FGFR2, FGFR3, FGFR4, FGL2, FHDC1, FHIP1A, FHL2, FHL5, FHOD3, FKBP10, FKBP1B, FKBP9, FLAD1, FLII, FMNL1, FMO3, FN1, FNDC1, FNDC5, FNIP2, FOS, FOXD1, FOXK2, FOXM1, FOXN2, FOXN3, FOXO3, FOXP2, FRAS1, FRMD1, FRRS1L, FRZB, FSBP, FSCN1, FST, FSTL1, FTO, FUCA2, FUT8, FYB1, FYN, FZD1, FZD4, FZD6, G2E3, GABRD, GALNT12, GALNT17, GAN, GART, GAS2, GAS6, GASK1B, GATM, GCG, GCH1, GCLC, GDNF, GDPD5, GEM, GEMIN2, GEMIN4, GFER, GFM1, GFM2, GFOD1, GFPT1, GFPT2, GFRA4, GGACT, GGT5, GHITM, GID8, GIN1, GJC1, GKAP1, GLB1, GLCCI1, GLIPR2, GLO1, GLT8D2, GM2A, GMDS, GNAI1, GNAQ, GNS, GOLGA7B, GOLM2, GP1BB, GPC1, GPM6A, GPR137B, GPR158, GPR162, GPR27, GPR34, GPR37, GPR39, GPRC5B, GRAMD2A, GRAMD4, GRAP, GRB10, GRHPR, GRK7, GSDME, GSN, GSTA3, GSTT1, GSTZ1, GTF2A1, GTF2H5, GTF2IRD1, GTF3C6, GTPBP10, GTPBP6, GTSE1, GUCD1, GUF1, GYPC, GZMA, H2AZ1, HACE1, HAPLN3, HAS2, HAUS1, HAVCR1, HCCS, HCLS1, HDAC11, HDHD3, HDX, HEBP1, HENMT1, HERC2, HEXA, HEY1, HGS, HHATL, HHEX, HHLA2, HIC1, HIGD1A, HK3, HLA-DMA, HLCS, HLX, HMGCR, HMGCS1, HMOX1, HNRNPLL, HOOK1, HOPX, HOXB6, HPCAL1, HS1BP3, HS3ST1, HSD17B12, HSD17B7, HSDL1, HSF2, HSF2BP, HSPA13, HSPA1A, HSPA8, HSPB1, HSPB3, HSPB7, HTRA1, HTRA3, HUNK, HVCN1, HYCC1, HYPK, IBA57, ICOS, ID3, IDH2, IDH3A, IFI30, IFITM5, IFNG, IFNGR2, IFT122, IFT52, IFT81, IGF2, IGF2BP3, IGFBP3, IGFBP4, IGFN1, IGSF10, IGSF6, IKBKE, IKZF1, IKZF2, IL11RA, IL13RA2, IL15, IL16, IL18R1, IL23R, IL2RG, IL34, IL4R, ILKAP, IMMT, INF2, ING5, INPP5B, INPP5D, INSIG1, INSYN1, INTS12, INTS15, INTS2, INTU, IPO13, IQCK, IQGAP2, IRAG1, IRF2BP2, IRF2BPL, IRF5, IRS1, IRS4, ISOC1, ITGA4, ITGB2, ITGB5, ITGBL1, ITIH5, ITPR2, ITPRID2, JAG2, JAK1, JAZF1, JCAD, JCHAIN, JMJD4, JMJD7, JPH3, JUN, JUP, KANK3, KANK4, KBTBD2, KBTBD3, KBTBD8, KCNAB2, KCNC2, KCNK3, KCNK5, KCTD18, KCTD20, KCTD6, KDM2B, KIAA0232, KIAA0408, KIAA0825, KIF21A, KIF24, KIF3C, KIF5C, KIF7, KIFAP3, KL, KLF11, KLF12, KLF13, KLF2, KLF3, KLF6, KLF9, KLHDC3, KLHDC4, KLHDC8B, KLHL13, KLHL23, KLHL28, KLHL29, KLHL3, KLHL30, KLHL31, KLHL38, KLHL40, KLHL6, KNTC1, L2HGDH, LACTBL1, LAMB2, LAPTM4B, LAPTM5, LARGE1, LARGE2, LARP4B, LARS2, LATS2, LCAT, LCLAT1, LCMT2, LCP1, LCP2, LDB2, LDHB, LDLRAD1, LEPROT, LEPROTL1, LETM1, LETM2, LGALS3, LGALSL, LHFPL6, LIFR, LIG4, LIMCH1, LIMD1, LIMS1, LIMS2, LIN52, LIN7C, LIPA, LIPG, LIPH, LIPT1, LMCD1, LMF1, LMO2, LMO7, LMOD2, LMOD3, LNPEP, LONP1, LONRF1, LOX, LOXL1, LPAR1, LPL, LPXN, LRP11, LRRC1, LRRC15, LRRC40, LRRC42, LRRC45, LRRC8B, LRRC8D, LRRCC1, LRRFIP2, LRRK1, LRRN4, LSAMP, LSP1, LSS, LTA4H, LTBP3, LUM, LY75, LY86, LYN, LYVE1, LZTS1, M6PR, MAD2L1, MAFA, MAFF, MAGI2, MALSU1, MAMDC2, MAN1A1, MANSC1, MAOA, MAOB, MAP1LC3A, MAP2K3, MAP2K6, MAP3K6, MAP4K4, MAP4K5, MAPK11, MAPKAPK3, MAPRE2, MARCHF3, MARCKSL1, MARS2, MATCAP1, MATN2, MATN3, MB, MB21D2, MBD4, MBIP, MBLAC2, MBOAT1, MBP, MCAT, MCCC2, MCRIP2, MCTP2, MCU, MDH2, MED10, MED18, MEIS2, MEOX2, MERTK, METAP1, METAP1D, METRNL, METTL15, MEX3D, MFAP3, MFAP5, MFSD2A, MGAT3, MGAT4A, MGP, MGST1, MGST2, MICAL1, MICALL1, MICU1, MICU3, MID1, MIEF1, MIGA1, MIS18A, MITD1, MITF, MIX23, MKRN2OS, MLLT10, MLST8, MMACHC, MMD2, MMP16, MMP17, MMP19, MMP2, MMRN1, MMUT, MN1, MOB4, MOCS3, MOGAT1, MORC2, MORN4, MOXD1, MPEG1, MPHOSPH10, MPHOSPH6, MPP1, MPRIP, MPV17L2, MPZL2, MRAS, MRC2, MRGBP, MRM2, MRM3, MRPL16, MRPL41, MRPS10, MRPS25, MRPS30, MS4A15, MSC, MSH6, MSI1, MSI2, MSL2, MSMO1, MSRA, MSTN, MT-ND6, MTAP, MTFR1, MTFR2, MTG2, MTHFD2L, MTHFR, MTM1, MTMR7, MTMR9, MTPAP, MTPN, MTRF1, MTSS2, MTUS2, MTX3, MUSTN1, MVP, MX1, MXD4, MXRA5, MXRA7, MXRA8, MYBPC1, MYBPC3, MYC, MYF5, MYH10, MYH13, MYH15, MYH9, MYL12A, MYL9, MYLK, MYLK4, MYO1F, MYO1G, MYO5A, MYO7B, MYO9B, MYOC, MYOM3, MYOZ2, MYRF, MYSM1, NAA15, NAA38, NAA50, NAAA, NAB1, NABP1, NAIF1, NAP1L4, NARS1, NAT10, NAV2, NBL1, NBN, NCALD, NCEH1, NCF4, NCKIPSD, NCOA6, NCOR1, NCS1, NDC1, NDE1, NDRG1, NDUFAF4, NDUFAF6, NDUFAF7, NECAB1, NEGR1, NEIL1, NELL2, NEMP2, NES, NEURL1, NEXN, NFATC1, NFIL3, NFKBIZ, NGFR, NHEJ1, NHLRC1, NIBAN1, NIBAN2, NIM1K, NINJ1, NIPAL3, NKAIN3, NKAIN4, NLN, NLRC3, NME6, NME7, NMNAT3, NMRK2, NNT, NOA1, NOC4L, NOX4, NOXO1, NPC2, NPL, NPM1, NPNT, NPTXR, NR2E1, NR3C2, NR4A3, NRAP, NRDE2, NRG1, NRG4, NRIP1, NRROS, NRSN1, NSUN4, NT5C1A, NT5C2, NT5C3A, NT5DC1, NT5DC2, NTAQ1, NTN3, NTRK3, NUAK1, NUB1, NUDCD1, NUDCD2, NUDT19, NUDT3, NUDT6, NUDT9, NUMB, NUP42, NXT2, OAF, OBI1, OGFOD1, OGN, OIP5, OIT3, ONECUT3, OPHN1, OPN3, ORAI2, OSBPL5, OSBPL9, OSGEPL1, OSR2, OSTF1, OTUD7B, OTULINL, OVCH2, P2RX7, P3H1, P3H4, P4HA2, P4HA3, P4HB, PACSIN2, PACSIN3, PAFAH2, PAH, PAICS, PAK5, PALM2AKAP2, PALMD, PANK3, PANX1, PARD3, PARD6B, PARP1, PARPBP, PARVB, PARVG, PASK, PCBD1, PCDH1, PCDH18, PCDH19, PCDHGC3, PCNA, PCSK1, PCYOX1L, PCYT1A, PCYT2, PDE12, PDGFD, PDGFRA, PDGFRL, PDIA5, PDK3, PDLIM3, PDP2, PDPR, PDRG1, PDS5A, PDSS1, PDXK, PEAR1, PELI1, PENK, PER3, PEX1, PEX7, PFDN1, PFKFB2, PFKFB4, PFKP, PGAM1, PGM5, PHC1, PHETA2, PHF13, PHF19, PHKA1, PHKA2, PHKB, PHKG1, PHLDA2, PHLDB1, PHLDB2, PHOSPHO2, PHYH, PHYHIPL, PHYKPL, PI16, PID1, PIEZO1, PIEZO2, PIGK, PIK3AP1, PIK3CA, PIK3CD, PIK3CG, PIK3R1, PIM1, PINLYP, PIP4P2, PIP5K1B, PITPNA, PITPNM1, PITPNM3, PITX2, PKD2, PKIB, PKM, PKNOX1, PKP4, PLA1A, PLA2G15, PLA2G4A, PLA2G7, PLA2R1, PLAGL1, PLBD1, PLBD2, PLCB2, PLCD1, PLCG1, PLCXD1, PLD1, PLEKHA1, PLEKHA2, PLEKHA6, PLEKHA7, PLEKHG5, PLEKHH3, PLEKHM1, PLEKHM2, PLEKHM3, PLIN1, PLIN2, PLK2, PLN, PLOD2, PLPP3, PLPP6, PLPP7, PLTP, PLXDC1, PLXNA1, PLXNA4, PLXNC1, PMS1, PNPLA2, PNPLA8, POC1B, POFUT2, POFUT3, POGLUT3, POLR2H, POMK, PPARD, PPARG, PPARGC1A, PPARGC1B, PPDPF, PPID, PPIE, PPIH, PPL, PPM1J, PPM1M, PPP1R14C, PPP2R2B, PPP2R2D, PPP4R2, PPP6R3, PPT1, PPTC7, PRC1, PRCP, PRDM4, PRDX4, PRELID3A, PRELID3B, PRELP, PREPL, PRICKLE1, PRKAA1, PRKAB2, PRKACB, PRKAR2B, PRKCB, PRKCD, PRKCH, PRKCZ, PRNP, PROCA1, PROCR, PRODH, PROSER2, PROX1, PRPS2, PRRX2, PSAT1, PSD3, PSMD10, PSTK, PSTPIP1, PTBP1, PTBP3, PTCHD1, PTDSS2, PTGES, PTGFRN, PTGR2, PTGS2, PTHLH, PTK2B, PTP4A1, PTPA, PTPN21, PTPN22, PTPN4, PTPN6, PTPN9, PTPRC, PTPRH, PTRHD1, PTTG1IP, PURG, PXDC1, PXDN, PXN, QNG1, QRSL1, QSOX1, RAB11FIP1, RAB23, RAB26, RAB28, RAB31, RAB38, RAB40B, RAB6A, RAB9B, RABL2B, RAC2, RAC3, RAD17, RAD23B, RAD51, RAD54B, RAD54L, RADX, RAE1, RAF1, RAI1, RALGAPA2, RALY, RAMP1, RAP1B, RAPGEF2, RAPSN, RARRES1, RASD1, RASGEF1B, RASGEF1C, RASGRP3, RASSF2, RASSF5, RAVER2, RBBP6, RBFA, RBM38, RBM41, RBM48, RBP7, RCN1, RCN2, RDM1, RET, RFK, RFNG, RFTN1, RFTN2, RFXAP, RGCC, RGL1, RGMB, RGN, RGS14, RGS18, RGS19, RGS2, RGS3, RGS7BP, RHBG, RHOBTB3, RHOF, RHOJ, RIF1, RILPL2, RIMBP2, RIN3, RINT1, RIOK3, RIPK1, RMC1, RMI1, RMND1, RNASEL, RND3, RNF122, RNF144B, RNF19B, RNF26, RNGTT, RNH1, RNPC3, ROCK2, ROR1, RP2, RPA1, RPL23, RPL23A, RPL3, RPRD1B, RPS21, RPUSD2, RRAD, RRBP1, RRP15, RRP1B, RRP8, RSPO3, RTKN2, RTN1, RTN4RL2, RTTN, RUBCN, RUBCNL, RUNX3, RUVBL1, RXFP1, RXYLT1, S100A10, S100A11, S100A13, S100A16, S100A4, SALL4, SAMD11, SAMD4A, SAMM50, SAMSN1, SANBR, SAR1B, SASH3, SAT1, SATB1, SBDS, SBK2, SC5D, SCAMP5, SCARA5, SCARF1, SCARF2, SCCPDH, SCIN, SCMH1, SCN5A, SCPEP1, SCYL3, SDC1, SDC3, SDCBP, SDHA, SDK1, SEC23A, SELE, SELENOP, SELENOS, SEMA3D, SEMA3F, SEMA6D, SENP8, SEPHS1, SEPTIN12, SEPTIN9, SERHL2, SERINC2, SERINC4, SERPINB6, SERPINC1, SERPINE2, SERPINF1, SERPINF2, SERPING1, SERPINH1, SESN1, SESTD1, SETDB2, SFR1, SFRP2, SFRP4, SFXN3, SFXN4, SGCE, SGK1, SGK3, SH2D3C, SH2D4A, SH3BGRL, SH3BGRL3, SH3GLB2, SH3PXD2A, SH3RF1, SH3RF3, SH3TC2, SHANK3, SHF, SHISA5, SHOC2, SHROOM3, SIK1, SIL1, SIX1, SKA3, SKAP2, SLA, SLA2, SLC12A2, SLC12A7, SLC12A9, SLC19A2, SLC20A2, SLC23A2, SLC25A1, SLC25A12, SLC25A14, SLC25A15, SLC25A17, SLC25A20, SLC25A22, SLC25A24, SLC25A26, SLC25A29, SLC25A4, SLC25A42, SLC25A43, SLC26A8, SLC29A3, SLC2A1, SLC2A12, SLC2A4RG, SLC2A8, SLC30A1, SLC35A3, SLC35D1, SLC35E1, SLC35E3, SLC37A2, SLC37A4, SLC38A10, SLC38A4, SLC38A7, SLC39A3, SLC3A1, SLC43A3, SLC44A5, SLC46A1, SLC46A3, SLC4A4, SLC71A1, SLC7A11, SLC7A2, SLC8A1, SLC8B1, SLC9A1, SLC9A2, SLC9A7, SLC9A9, SLC9D1, SLCO2B1, SLCO4A1, SLIT3, SMAD5, SMARCD2, SMG5, SMPDL3A, SMTNL1, SMTNL2, SMYD2, SNAI2, SNAP23, SNAP47, SNAPC5, SNED1, SNTB1, SNX16, SNX19, SNX2, SNX20, SNX3, SNX30, SNX4, SNX5, SNX7, SOAT1, SOCS1, SOD3, SORD, SOWAHC, SOX18, SOX8, SOX9, SP3, SP4, SPAG16, SPARCL1, SPATA2, SPATS2L, SPDL1, SPECC1L, SPI1, SPNS2, SPON2, SPRED1, SPRYD7, SPTBN1, SPTBN5, SPTY2D1, SQLE, SRBD1, SRC, SREBF2, SRI, SRP9, SRPK3, SRPX2, SRRD, SRSF4, SRSF5, SS18L1, SSX2IP, ST3GAL1, ST3GAL4, ST3GAL6, ST6GAL1, ST6GALNAC4, ST8SIA4, ST8SIA6, STAB1, STARD3NL, STARD4, STAT1, STAT3, STIM2, STK10, STK25, STK39, STOML1, STRADB, STRIP2, STX17, STX2, SUCLA2, SUCLG1, SULF1, SULT1E1, SUPT3H, SURF1, SUSD1, SUSD4, SUV39H2, SVEP1, SVIL, SYBU, SYK, SYNGR1, SYNGR3, SYNJ2, SYNPO, SYTL3, TAF15, TAF7, TAOK3, TAPBP, TAPT1, TASP1, TATDN3, TBC1D16, TBC1D30, TBCD, TBL1XR1, TBX5, TCAIM, TCEA3, TCEANC2, TCF20, TCFL5, TCIM, TCIRG1, TCP11L1, TCTN2, TEAD1, TECPR1, TEKT1, TERF1, TFB2M, TFDP2, TFEC, TGFB2, TGFB3, TGFBI, TGFBR2, TGFBR3, THAP1, THAP12, THAP9, THBS1, THBS2, THNSL2, THOC1, THSD7B, THYN1, TIE1, TIGAR, TIMD4, TIMP2, TINAG, TIPE3, TIPRL, TJP2, TK2, TLCD4, TLE3, TLL2, TLN1, TLR4, TLR7, TM2D1, TM7SF3, TMCO6, TMEM100, TMEM108, TMEM11, TMEM119, TMEM120A, TMEM123, TMEM129, TMEM131, TMEM150C, TMEM161B, TMEM164, TMEM168, TMEM170B, TMEM183A, TMEM184B, TMEM186, TMEM222, TMEM229B, TMEM237, TMEM255A, TMEM267, TMEM33, TMEM38A, TMEM38B, TMEM41B, TMEM52, TMEM53, TMEM62, TMEM63C, TMEM64, TMEM69, TMEM70, TMEM80, TMOD1, TMPO, TMTC2, TMX4, TNC, TNFAIP8, TNFRSF18, TNFRSF1A, TNFRSF1B, TNFRSF25, TNFSF11, TNFSF13B, TNIP1, TNMD, TNNC1, TNNI3K, TNNT2, TNRC6A, TOGARAM2, TOLLIP, TOP1MT, TOPORS, TOR4A, TP53BP2, TP53RK, TPCN2, TPI1, TPM3, TPPP3, TPRA1, TPRN, TPX2, TRAF1, TRAF2, TRAK1, TRAK2, TRAPPC10, TRAPPC3, TREML2, TRIM2, TRIM23, TRIM47, TRMT10A, TRMT13, TRNT1, TSC1, TSC22D3, TSEN15, TSKU, TSLIG3B, TSPAN2, TSPAN6, TTBK1, TTC21B, TTC7A, TTK, TTLL5, TTLL7, TTLL9, TTPA, TTPAL, TTYH2, TUBAL3, TUBB1, TUBB2B, TUBB3, TUBB6, TUBD1, TUBGCP6, TUSC2, TXNDC5, TXNRD1, TYRO3, UBA2, UBA5, UBALD1, UBAP1L, UBE2D1, UBE2E3, UBE2N, UBFD1, UBLCP1, UBN2, UBR2, UBXN2A, UCK2, UCP3, UGDH, UGP2, UGT8, ULK1, UNC13D, UNKL, UPB1, UPF3B, UQCR11, UQCRFS1, UQCRH, USP2, USP24, USP25, USP28, USP46, USP49, USP6NL, UTP18, UTP6, UTRN, VAT1, VAV2, VAV3, VCAM1, VCAN, VEGFA, VEGFC, VIRMA, VNN1, VPS13A, VPS37A, VPS37C, VSIG4, VSIR, VWA1, WAC, WBP1L, WBP2, WDFY4, WDR1, WDR18, WDR19, WDR25, WDR37, WDR41, WDR47, WDR89, WFDC1, WFS1, WNT5B, WNT9A, WWC2, WWP1, XDH, XIRP1, XPO1, YAE1, YARS2, YME1L1, YTHDF1, YWHAG, ZAP70, ZBED4, ZBTB1, ZBTB11, ZBTB2, ZBTB24, ZBTB26, ZBTB33, ZBTB34, ZBTB35, ZBTB40, ZBTB43, ZBTB6, ZC2HC1B, ZC3H11D, ZC4H2, ZDHHC2, ZFP64, ZFYVE1, ZGRF1, ZHX2, ZNF217, ZNF236, ZNF292, ZNF302, ZNF346, ZNF365, ZNF367, ZNF385D, ZNF462, ZNF503, ZNF512B, ZNF770, ZNF800, ZNF827, ZNF839, ZNRF3, ZRANB3, ZYG11B, ZYX

Column: 12864_2016_3471_MOESM5_ESM.xlsx-Additional_file_4_Networks-MSTN_regulation
Genes (8): CTSV, DES, FN1, IGF2, MSTN, PID1, PPARGC1A, SERPINH1

Column: 12864_2016_3471_MOESM5_ESM.xlsx-Additional_file_4_Networks-PRKAG3_centered_network
Genes (17): ATP1B1, BTG2, CD93, CTNNA1, ELL2, ITIH5, KDM2B, KLF2, LMCD1, NRIP1, PRKAG3, RGCC, SELENOS, SLC7A2, SORD, TPPP3, UGP2

Column: 12864_2016_3471_MOESM5_ESM.xlsx-Additional_file_4_Networks-LIPE_centered_network
Genes (18): ANKRD1, AQP4, BCL6, BMAL1, CDO1, COL1A2, CSRP3, DUSP1, LIPE, MEOX2, MYH4, PHKG1, PRKAG3, RAMP1, RRAD, ST8SIA4, SUCLA2, YWHAG

Column: 12864_2016_3471_MOESM5_ESM.xlsx-Additional_file_4_Networks-AR_regulation
Genes (7): AR, ATP2A2, CSRP3, IGF2, MSTN, NMRK2, TNNT2
